Gene lists read by software from the paper's tables and supplementary files (Rummagene). Names were converted to human gene symbols, whatever the organism studied; row order is not kept.

Genes (10): SCNN1G, STK39, GNB3, SCNN1B, ATP1A1, RGS5, ATP1B1, WNK1, SLC9A3, ADD1
Column: srep34262.nxml--SNPs_in_salt_transporter_genes

Paper: PMC5043233
